Paper: PMC3160904
Source: Rummagene, which extracts columns of genes from supplementary tables. Genes are given as human symbols even where the study used another organism, and not in the table's order.

Column: 1742-4690-8-60.nxml--Gene_ID
Caption: As we described above, we used the MS2 tagging for the purpose of HIV-**1**  Proteins identified by mass spectrometryPre mRNA/mRNA binding proteins [41,46,47]BAT1FUSHNRPA3HNRPDPHNRPFHNRPMHNRPRVIMOther pre-mRNA/mRNA associated proteinsBAT2C14orf166CAPRIN1GAPDHInvolved in HIV RNA binding/regulationDBPADDX3XEEF1A1ILF3MOV10PTBP1TUBA1BRPL3SFPQUPF1OtherCFL1EIF4A1HIST1H1AH1FXPRKDCRIF1SCYL2SPIN1
Genes (28): CAPRIN1, CFL1, DDX3X, EEF1A1, EIF4A1, FUS, GAPDH, H1-1, H1-10, HNRNPA3, HNRNPF, HNRNPM, HNRNPR, ILF3, MOV10, PRKDC, PRRC2A, PTBP1, RIF1, RPL3, RTRAF, SCYL2, SFPQ, SPIN1, TUBA1B, UPF1, VIM, YBX3
